Paper: PMC13714316
Gene lists read by software from the paper's tables and supplementary files (Rummagene). Names were converted to human gene symbols, whatever the organism studied; row order is not kept.

Column: 41392_2026_2970_MOESM1_ESM.docx-4-Gene_Symbol
Genes (8): HGF APOE CCL2 IL1B PCNA CDKN2A IL6 CDKN1A
